Gene lists read by software from the paper's tables and supplementary files (Rummagene). Names were converted to human gene symbols, whatever the organism studied; row order is not kept.

Genes (200): ACVR1, APCS, APEX1, API5, APOBEC3G, APP, APPL1, BID, BIRC2, BIRC3, BIRC5, BIRC7, BLK, CALM3, CALML4, CALR, CALR3, CALU, CAPG, CARD8, CARD9, CARHSP1, CDC20, CDC25A, CDC25C, CDK11B, CDK16, CDK17, CDK18, CDK5R1, CDK7, CDK8, CDK9, CERT1, CNOT2, CNOT8, CNRIP1, CPM, CPXCR1, CRADD, CREB1, CXCR4, DCDC2, DCLK1, DCLK2, DCT, EPPIN, FAF1, FOSL2, GLRX3, HMG20B, HMGB2, HNF1B, HNRNPA2B1, HNRNPUL1, HOMER2, HOOK1, HOPX, HORMAD1, HOXA1, HOXA9, HOXB13, HOXB6, HOXB7, HOXC10, HOXC8, HPCAL1, HPRT1, HRAS, HRH1, HRH2, HSBP1, HSF1, HSFY1, HSP90AA1, HSP90AB1, HSPA1A, HSPA5, HSPB8, HSPB9, HSPD1, HSPE1, HTATIP2, HTR1D, HTR2B, HUS1, ID1, ID2, IDI1, IDO1, IFI16, IFI35, IFIT1, IFIT5, NELFE, NHLH1, ODF4, OGG1, OIP5, OLIG3, OSBPL9, OTOA, OVOL1, OXSR1, P4HB, PABPC1, PACSIN3, PAGE1, PAGE2B, PAGE5, PAK2, PAK4, PAK5, PAK6, PANK3, PAPSS2, PASD1, PATZ1, PAX3, PAX5, PAX8, PBX1, PBX3, PC, PCBD1, PCBP2, PCGF2, PCK2, PDCD2L, PDCD5, PDCD6, PDCL3, PDE4A, PDGFB, PDGFRA, PDGFRB, PRKAA1, PRKAA2, PRPF4, PRPS2, PTEN, PTGDR, PTPN1, RAD21, RBM46, RET, RIDA, RIPK3, RNASEL, RNF38, RPL22, RPL27A, RPL28, RPS2, RPS27A, RTF2, RUVBL1, RXRB, SERPINB5, SERPINE2, SHPK, SIAH1, SIK2, SP110, SP2, SPO11, STIP1, STK10, STUB1, STYX, TACC1, TACSTD2, TBX6, TCEA2, TFCP2, TFCP2L1, TGIF1, THUMPD1, TLK1, TMEM108, TOM1, TPBG, TRAF2, TRAIP, TRIB3, TSSK1B, TWF1, TWF2, UBA3, USP10, VPS45, XAGE1B, ZAP70, ZHX2, ZMYM2, ZNF169, ZNF256, ZNF3, ZNF384, ZNF449
Column: medi-97-e9713-s001.docx-1-Supplementary_Table_2_List_of_Protein_Markers_pg_1_of_5_18
Caption: Supplemental Digital Content

Genes (202): ACTR2, AP2M1, APCS, APEX1, API5, APOBEC3G, APP, BDNF, BID, BIRC2, BIRC3, BIRC5, BIRC7, CALM2, CALM3, CALML4, CALR, CALR3, CAPG, CARD8, CARD9, CD96, CDC20, CDC25A, CDC25C, CDK5, CDK5R1, CDK7, CDK8, CNN1, CNOT2, CNOT8, CNRIP1, CPA4, CPM, CPXCR1, CRADD, CUL5, CXCR2, CXCR4, DCBLD2, DCDC2, DCLK1, DCLK2, ECI2, EPPIN, ERG, FAF1, GLRX3, IFITM1, IGF2, IGF2BP1, IGF2BP3, IGSF11, IKBKB, IKBKE, IKZF1, IKZF3, IL13RA1, IL13RA2, IL18, IL1A, IL1B, IL1RN, IL21R, IL24, IL36RN, IL37, ILF2, ILK, IMP3, IMPA1, IMPDH1, INA, ING4, INHBA, INPP1, INPP5B, IP6K1, IP6K2, IPMK, IRAK1, IRAK4, IRF4, IRF5, ISG20, IST1, ITGB6, ITGBL1, ITK, ITPK1, ITPKB, JADE1, NCK1, NELFE, PDGFRL, PDIK1L, PDK1, PDK2, PDK3, PDK4, PDPK1, PDXK, PEBP1, PELO, PFKFB3, PFKFB4, PFKP, PFN2, PHB2, PHF1, PHF11, PHF5A, PHF7, PHIP, PHKG1, PHKG2, PHLDA1, PHLDA2, PHTF1, PIAS2, PIK3C3, PIK3R1, PIM1, PIM2, PIN1, PIP, PIP4K2B, PIP4K2C, PIP5K1B, PIR, PITRM1, PITX2, PIWIL2, PKDCC, PKLR, PKM, PKMYT1, PRKAA1, PRPF4, PTEN, PTP4A3, PTPN1, PTPN11, RAC2, RAD21, RBM28, RBM46, RET, RIPK3, RNASEL, RPL22, RPL27A, RPS15A, RPS2, RPS27A, RUNX1T1, RUVBL1, RXRB, SCYL3, SERPINB5, SERPINE2, SHPK, SIAH1, SIK2, SP110, SP2, SPO11, STIP1, STK10, STUB1, STYX, TACC1, TACSTD2, TBX6, TCEA2, TFCP2, TFCP2L1, TGIF1, THUMPD1, TLK1, TMEM108, TOM1, TPBG, TRAF2, TRAIP, TRIB3, TSC22D1, TSSK1B, TWF1, UBA3, USP10, VPS45, XAGE1B, ZAP70, ZHX2, ZMYM2, ZNF169, ZNF256, ZNF3, ZNF384, ZNF449
Column: medi-97-e9713-s001.docx-1-Supplementary_Table_2_List_of_Protein_Markers_pg_1_of_5_19
Caption: Supplemental Digital Content

Genes (198): ACTL8, ANXA2, AP2M1, APCS, APEX1, API5, APOBEC3G, BCR, BDNF, BID, BIRC2, BIRC3, BIRC5, CAGE1, CALM2, CALM3, CALML4, CALR, CAPG, CARD8, CD5L, CD96, CDC20, CDC25A, CDK4, CDK5, CDK5R1, CDK7, CMPK1, CNN1, CNOT2, CNOT8, COX6C, CPA4, CPM, CPXCR1, CUL4A, CUL5, CXCR2, CXCR4, DCAF12, DCBLD2, DCDC2, DCLK1, ECI2, EPPIN, ERG, FAF1, GLRX3, IFITM1, IGF2, IGF2BP1, IGF2BP3, IGSF11, IKBKB, IKBKE, IKZF1, IKZF3, IL13RA1, IL13RA2, IL18, IL1A, IL1B, IL1RN, IL21R, IL24, IL36RN, IL37, ILF2, ILK, IMP3, IMPA1, IMPDH1, INA, ING4, INHBA, INPP1, INPP5B, IP6K1, IP6K2, IPMK, IRAK1, IRAK4, IRF4, IRF5, ISG20, IST1, ITGB6, ITGBL1, ITK, ITPK1, ITPKB, JADE1, NCK1, NELFE, PDGFRL, PDIK1L, PDK1, PDK2, PDK3, PDK4, PDPK1, PDXK, PEBP1, PELO, PFKFB3, PFKFB4, PFKP, PFN2, PHB2, PHF1, PHF11, PHF5A, PHF7, PHIP, PHKG1, PHKG2, PHLDA1, PHLDA2, PHTF1, PIAS2, PIK3C3, PIK3R1, PIM1, PIM2, PIN1, PIP, PIP4K2B, PIP4K2C, PIP5K1B, PIR, PITRM1, PITX2, PIWIL2, PKDCC, PKLR, PKM, PKMYT1, PRELID1, PRKAA1, PRM2, PRPF4, PSME3, PTEN, PTP4A3, PTPN11, RAC2, RBM28, RERG, RET, RIPK2, RIPK3, RNASEL, RPL18A, RPL22, RPL27A, RPS15A, RPS2, RUNX1T1, RUVBL1, SCYL3, SERPINB5, SH3GLB1, SHPK, SIAH1, SP1, SP110, SPIC, STAU1, STIP1, STRADB, STUB1, TACC1, TBX5, TBX6, TDP2, TFAP4, TFCP2, TGIF1, TLK1, TOM1, TRAF2, TSC22D1, TSG101, TYR, UHMK1, ULK4, USP10, VEGFB, VPS45, WDR46, XAGE1B, YEATS4, ZAP70, ZMYM2, ZNF256, ZNF384, ZSCAN16
Column: medi-97-e9713-s001.docx-1-Supplementary_Table_2_List_of_Protein_Markers_pg_1_of_5_20
Caption: Supplemental Digital Content

Genes (199): ACTL7B, ANXA11, ANXA2, AP2M1, APCS, APEX1, API5, BCL2L14, BCR, BDNF, BID, BIRC2, BIRC3, CABYR, CAGE1, CALM2, CALM3, CALML4, CAPG, CD276, CD5L, CD96, CDC20, CDK3, CDK4, CDK5, CDK5R1, CMPK1, CNN1, CNOT2, COX6B2, COX6C, CPA4, CPM, CTTN, CUL4A, CUL5, CXCR2, CXCR4, DBNL, DCAF12, DCBLD2, DCDC2, ECI2, EPPIN, ERG, FAF1, IFITM1, IFT38, IGF2, IGF2BP1, IGF2BP3, IGSF11, IKBKB, IKBKE, IKZF1, IKZF3, IL13RA1, IL13RA2, IL18, IL1A, IL1B, IL1RN, IL21R, IL24, IL36RN, IL37, ILF2, ILK, IMP3, IMPA1, IMPDH1, INA, ING4, INHBA, INPP1, INPP5B, IP6K1, IP6K2, IPMK, IRAK1, IRAK4, IRF4, IRF5, ISG20, IST1, ITGB6, ITGBL1, ITK, ITPK1, ITPKB, JADE1, NCK1, PDGFRL, PDIK1L, PDK1, PDK2, PDK3, PDK4, PDPK1, PDXK, PEBP1, PELO, PFKFB3, PFKFB4, PFKP, PFN2, PHB2, PHF1, PHF11, PHF5A, PHF7, PHIP, PHKG1, PHKG2, PHLDA1, PHLDA2, PHTF1, PIAS2, PIK3C3, PIK3R1, PIM1, PIM2, PIN1, PIP, PIP4K2B, PIP4K2C, PIP5K1B, PIR, PITRM1, PITX2, PIWIL2, PKDCC, PKLR, PKM, PKMYT1, PRELID1, PRM2, PSME3, PTP4A2, PTP4A3, PTPN11, RAC1, RAC2, RBKS, RBM28, RERG, RET, RIPK2, RIPK3, RPL18A, RPL22, RPLP1, RPS15A, RPS2, RUFY1, RUNX1T1, RUVBL1, SCP2, SCYL3, SERPINB5, SH3GLB1, SHPK, SIAH1, SP1, SP110, SPIC, STAU1, STIP1, STRADB, STUB1, TACC1, TBX5, TBX6, TDP2, TFAP4, TFCP2, TGIF1, TLK1, TNFAIP8, TOM1, TPM1, TRAF2, TSC22D1, TSG101, TYR, UHMK1, ULK4, VEGFB, WDR46, YEATS4, ZKSCAN3, ZMYM2, ZNF256, ZNF331, ZNF384, ZNF496, ZSCAN16, ZSCAN26
Column: medi-97-e9713-s001.docx-1-Supplementary_Table_2_List_of_Protein_Markers_pg_1_of_5_21
Caption: Supplemental Digital Content

Genes (197): ACTB, ANXA1, ANXA11, ANXA2, AP2M1, APCS, APEX1, BCL2A1, BCL2L14, BCR, BDNF, BID, BIRC2, BPIFA1, CABYR, CAGE1, CALM2, CALM3, CCDC183, CCT5, CD276, CD5L, CD96, CDK2, CDK3, CDK4, CDK5, CERS2, CLK3, CMPK1, CNN1, COQ8A, COTL1, COX6B2, COX6C, CPA4, CTSE, CTTN, CUL4A, CUL5, DAPK2, DBNL, DCAF12, DCBLD2, DNM2, ELK1, ERG, IFT38, JAK3, JUNB, JUP, KAT2A, KATNB1, KCMF1, KCNIP3, KIF9, KIT, KLF10, KLF12, KLF4, KLF7, KLHL12, KLK3, KRAS, KRT14, KRT15, KRT19, KRT4, KRT8, L3MBTL2, LAD1, LASP1, LATS1, LCK, LCP1, LDB1, LDB2, LDHA, LDHB, LDHC, LEF1, LEMD1, LGALS1, LGALS7, LGMN, LHFPL6, LIMK2, P3H4, PALS1, PCLAF, PFKFB3, PKNOX1, PLAC1, PLAGL2, PLD2, PLEKHA5, PLK1, PLK2, PLK4, PMEL, PMF1, PMVK, PNPT1, POLR2I, POTEE, POTEH, POU2AF1, POU2F2, POU5F1, PPARD, PPARG, PPIC, PPID, PPM1A, PPP1CB, PPP1R14A, PPP1R2C, PPP2CB, PPP2R1A, PPP2R1B, PPP2R2B, PPP2R2C, PPP2R5A, PPP2R5C, PPP3CA, PPP3CC, PPP3R1, PPP4C, PPP4R1, PQBP1, PRAME, PRC1, PRCC, PRDM4, PRDX6, PRELID1, PRM1, PRM2, PSME2, PSME3, PTP4A2, PTPA, PTPN11, RAC1, RBKS, REG3A, RERG, RET, RIPK1, RIPK2, RIPK3, RPL18, RPL18A, RPL22, RPLP1, RPS15A, RUFY1, RUNX1T1, SCP2, SCYL3, SH3GL1, SH3GLB1, SHPK, SOX2, SP1, SPIB, SPIC, STAT5A, STAU1, STRADA, STRADB, TBPL1, TBX5, TDP2, TEX14, TFAP4, TGIF1, TLK1, TNFAIP8, TOM1, TPM1, TRAF2, TSG101, TYR, UHMK1, ULK4, VEGFB, WDR46, YEATS4, ZKSCAN3, ZMYM2, ZNF256, ZNF331, ZNF384, ZNF496, ZSCAN16, ZSCAN26
Column: medi-97-e9713-s001.docx-1-Supplementary_Table_2_List_of_Protein_Markers_pg_1_of_5_22
Caption: Supplemental Digital Content

Genes (194): ACTA1, ANKRD45, ANXA1, ANXA11, ANXA2, AP2M1, APCS, BCL10, BCL2A1, BCL2L14, BCR, BDNF, BID, BPIFA1, CAB39L, CABYR, CAGE1, CALM2, CCDC183, CCT3, CCT5, CD276, CD5L, CD96, CDK2, CDK3, CDK4, CERS2, CLK2, CLK3, CMPK1, COPS6, COQ8A, COTL1, COX6B2, COX6C, CTSD, CTSE, CTTN, CUL4A, DAPK1, DAPK2, DBNL, DCAF12, DNM1L, DNM2, ELK1, ERG, IFT38, JAK3, JUNB, JUP, KAT2A, KATNB1, KCMF1, KCNIP3, KIF9, KIT, KLF10, KLF12, KLF4, KLF7, KLHL12, KLK3, KRAS, KRT14, KRT15, KRT19, KRT4, KRT8, L3MBTL2, LAD1, LASP1, LATS1, LCK, LCP1, LDB1, LDB2, LDHA, LDHB, LDHC, LEF1, LEMD1, LGALS1, LGALS7, LGMN, LHFPL6, LIMK2, P3H4, PALS1, PCLAF, PFKFB3, PKNOX1, PLAC1, PLAGL2, PLD2, PLEKHA5, PLK1, PLK2, PLK4, PMEL, PMF1, PMVK, PNPT1, POLR2I, POTEE, POTEH, POU2AF1, POU2F2, POU5F1, PPARD, PPARG, PPIC, PPID, PPM1A, PPP1CB, PPP1R14A, PPP1R2C, PPP2CB, PPP2R1A, PPP2R1B, PPP2R2B, PPP2R2C, PPP2R5A, PPP2R5C, PPP3CA, PPP3CC, PPP3R1, PPP4C, PPP4R1, PQBP1, PRAME, PRC1, PRCC, PRDM4, PRDX6, PRM1, PSME2, PTP4A1, PTP4A2, PTPA, PTPN11, RABEP1, RAC1, RB1, RBKS, REG3A, RERG, RIPK1, RIPK2, RPL18, RPL18A, RPL7A, RPLP1, RPS15A, RRAS2, RUFY1, RUNX1T1, SCMH1, SCP2, SCYL3, SH3GL1, SH3GLB1, SHPK, SOX2, SP1, SPIB, SPIC, STAT5A, STAU1, STRADA, STRADB, TBPL1, TBX5, TEX14, TFAP4, TNFAIP8, TPM1, TRIM37, TSSK3, TWIST2, UBE2Q1, ULK4, UXT, VEGFB, VPS54, WDR46, YEATS4, ZBTB25, ZKSCAN3, ZNF331, ZNF496, ZSCAN16, ZSCAN26
Column: medi-97-e9713-s001.docx-1-Supplementary_Table_2_List_of_Protein_Markers_pg_1_of_5_23
Caption: Supplemental Digital Content

Genes (197): ACSL6, ANKRD13A, ANKRD45, ANXA1, ANXA11, ANXA2, AP2M1, BCKDK, BCL10, BCL2A1, BCL2L14, BCR, BDNF, BPIFA1, CA9, CAB39L, CABYR, CAGE1, CCDC183, CCT3, CCT5, CD276, CD5L, CDK2, CDK20, CDK3, CERS2, CLK1, CLK2, CLK3, COPG2, COPS6, COQ8A, COTL1, COX6B2, CTNNBL1, CTSD, CTSE, CTTN, CYP1B1, DAPK1, DAPK2, DBNL, DNAJB1, DNM1L, DNM2, ELK1, GET3, IFT38, JAK3, JUNB, JUP, KAT2A, KATNB1, KCMF1, KCNIP3, KIF9, KIT, KLF10, KLF12, KLF4, KLF7, KLHL12, KLK3, KRAS, KRT14, KRT15, KRT19, KRT4, KRT8, L3MBTL2, LAD1, LASP1, LATS1, LCK, LCP1, LDB1, LDB2, LDHA, LDHB, LDHC, LEF1, LEMD1, LGALS1, LGALS7, LGMN, LHFPL6, LIMK2, NELFE, P3H4, PALS1, PCLAF, PFKFB3, PKNOX1, PLAC1, PLAGL2, PLD2, PLEKHA5, PLK1, PLK2, PLK4, PMEL, PMF1, PMVK, PNPT1, POLR2I, POTEE, POTEH, POU2AF1, POU2F2, POU5F1, PPARD, PPARG, PPIC, PPID, PPM1A, PPP1CB, PPP1R14A, PPP1R2C, PPP2CB, PPP2R1A, PPP2R1B, PPP2R2B, PPP2R2C, PPP2R5A, PPP2R5C, PPP3CA, PPP3CC, PPP3R1, PPP4C, PPP4R1, PQBP1, PRAME, PRC1, PRCC, PRDM4, PRDX1, PRDX6, PRL, PRM1, PSME1, PSME2, PTP4A1, PTPA, RABEP1, RB1, REG3A, RERG, RIOK3, RIPK1, RIPK2, RPL17, RPL18, RPL18A, RPL7A, RPLP1, RRAS2, RUFY1, SCMH1, SCP2, SH3BGRL3, SH3GL1, SH3GLB1, SMARCE1, SOX15, SOX2, SPART, SPIB, SPMAP2, STAT4, STAT5A, STMN1, STRADA, TBL1X, TBPL1, TEX101, TEX14, TLX2, TNFAIP8, TP53RK, TPM1, TRAF4, TRIM37, TSSK3, TWIST2, UBE2Q1, UXT, VPS54, ZBTB25, ZBTB7B, ZKSCAN3, ZMYND8, ZNF276, ZNF331, ZNF398, ZNF496, ZSCAN26
Column: medi-97-e9713-s001.docx-1-Supplementary_Table_2_List_of_Protein_Markers_pg_1_of_5_24
Caption: Supplemental Digital Content

Genes (199): ACRBP, AMT, ANKRD13A, ANKRD45, ANXA1, ANXA11, ANXA2, BATF, BCKDK, BCL10, BCL2A1, BCL2L14, BCR, BPIFA1, CA4, CA9, CAB39L, CABYR, CCDC183, CCNA2, CCR5, CCT3, CCT5, CD276, CDK2, CDK20, CERS2, CKS1B, CLK1, CLK2, CLK3, COPG2, COPS6, COQ8A, COTL1, CTNNB1, CTNNBL1, CTSD, CTSE, CYLD, CYP1B1, DAPK1, DAPK2, DNAJA2, DNAJB1, DNM1L, DNM2, ECI2, ELK1, GET3, JAK3, JUNB, JUP, KAT2A, KATNB1, KCMF1, KCNIP3, KIF9, KIT, KLF10, KLF12, KLF4, KLF6, KLF7, KLHL12, KLK3, KRAS, KRT14, KRT15, KRT19, KRT4, KRT8, L3MBTL2, LAD1, LASP1, LATS1, LCK, LCP1, LDB1, LDB2, LDHA, LDHB, LDHC, LEF1, LEMD1, LGALS1, LGALS7, LGMN, LHFPL6, LIMK2, MKNK1, NELFE, P3H4, PCLAF, PFKFB3, PKNOX1, PLAC1, PLAGL2, PLD2, PLEKHA5, PLK1, PLK2, PLK4, PMEL, PMF1, PMVK, PNPT1, POLR2I, POTEE, POTEH, POU2AF1, POU2F2, POU5F1, PPARD, PPARG, PPIC, PPID, PPM1A, PPP1CB, PPP1R14A, PPP1R2C, PPP2CB, PPP2R1A, PPP2R1B, PPP2R2B, PPP2R2C, PPP2R5A, PPP2R5C, PPP3CA, PPP3CC, PPP3R1, PPP4C, PPP4R1, PQBP1, PRAME, PRC1, PRCC, PRDM4, PRDX1, PRL, PSME1, PTP4A1, PTPA, RAB38, RABEP1, RARB, RB1, REG3A, RIOK3, RIPK1, RPA2, RPL17, RPL18, RPL5, RPL7A, RPLP1, RRAS, RRAS2, RUFY1, SCGB1D2, SCMH1, SCP2, SH3BGRL3, SH3GL1, SH3GLB1, SMARCE1, SOX15, SOX2, SPART, SPIB, SPMAP2, STAT4, STAT5A, STMN1, STRADA, TBL1X, TBPL1, TEX101, TEX14, TLX2, TNFAIP8, TP53RK, TPM1, TRAF4, TRIM37, TSSK3, TWIST2, UBE2Q1, UXT, VPS54, ZBTB25, ZBTB7B, ZKSCAN3, ZMYND8, ZNF276, ZNF331, ZNF398, ZNF496, ZSCAN26
Column: medi-97-e9713-s001.docx-1-Supplementary_Table_2_List_of_Protein_Markers_pg_1_of_5_25
Caption: Supplemental Digital Content

Genes (193): ACP3, AMOTL2, AMT, ANKRD13A, ANKRD45, ANXA1, ANXA11, BASP1, BATF, BCKDK, BCL10, BCL2A1, BCL2L14, CA1, CA4, CA9, CAB39L, CCNA2, CCNI, CCR5, CCT3, CCT5, CDK20, CKMT2, CKS1B, CLK1, CLK2, COPB2, COPG2, COPS6, COQ8A, CTNNA2, CTNNB1, CTNNBL1, CTSD, CYCS, CYLD, CYP1B1, DAPK1, DNAJA1, DNAJA2, DNAJB1, DNM1L, DNMT3L, DNTT, DPF2, DPPA2, DR1, DRD2, DSTYK, DTYMK, DUSP10, DUSP11, DUSP12, DUSP14, DUSP18, DUSP4, DUSP6, DVL2, DXO, DYNC1LI2, DYRK2, DYRK3, DYRK4, E2F6, EAPP, ECI2, EEF1A1, EEF1A2, EEF1D, EEF1G, EEF2K, EFHD2, EFS, EGR2, EHF, EHMT2, EIF4A2, EIF4A3, EIF4E, EIF4EBP1, ELF1, ELF2, ELF4, ELK1, GET3, KLF6, LIMS1, LIN28A, LIPI, LMNA, LMO2, LNX1, LRRFIP2, LSM1, LTA4H, LTV1, LUZP4, LY6K, LY86, LY96, LYL1, LYN, LYPD6B, LZTR1, MAEL, MAFG, MAGEA10, MAGEA4, MAGEB1, MAGEB2, MAGEB3, MAGEB4, MAGEB5, MAGEB6, MAGEC1, MAGEC2, MAGEC3, MAK, MAL, MALL, MAP1S, MAP2K1, MAP2K3, MAP2K5, MAP2K6, MAP2K7, MAP3K13, MAP3K14, MAP3K2, MAP3K6, MKNK1, NELFE, PFKFB3, PIDD1, PRDX1, PRKX, PRL, PSMD9, PSME1, RAB38, RARB, RCC2, REG3A, RIOK2, RIOK3, RIPK1, RPA2, RPL15, RPL17, RPL18, RPL5, RPL7A, RRAS, RRAS2, SCGB1D2, SCMH1, SEMG1, SH2D1A, SH3BGRL3, SH3GL1, SMARCD1, SMARCE1, SOX10, SOX15, SPART, SPEG, SPMAP2, STAT3, STAT4, STK4, STMN1, TBK1, TBL1X, TERT, TEX101, TLX2, TP53RK, TRAF4, TSPY1, TUBB, USF1, UXT, VHL, VPS54, WT1, YWHAE, ZBTB25, ZBTB7B, ZMYND8, ZNF276, ZNF398, ZSCAN21
Column: medi-97-e9713-s001.docx-1-Supplementary_Table_2_List_of_Protein_Markers_pg_1_of_5_26
Caption: Supplemental Digital Content

Genes (196): ABCF3, ACAT2, AKAP4, AMD1, AMOTL2, AMT, ANKRD13A, ANKRD45, ANXA1, BANK1, BASP1, BATF, BCKDK, BCL10, BCL2A1, CA1, CA4, CA9, CAB39L, CBLL2, CCNA2, CCNH, CCNI, CCR5, CCT3, CDK20, CKM, CKMT2, CKS1B, CLK1, COPB2, COPG2, CTCFL, CTNNA2, CTNNB1, CTNNBL1, CXXC1, CYCS, CYLD, CYP1B1, DMRTC2, DNAJA1, DNAJA2, DNAJB1, DNMT3L, DNTT, DPF2, DPPA2, DR1, DRD2, DSTYK, DTYMK, DUSP10, DUSP11, DUSP12, DUSP14, DUSP18, DUSP4, DUSP6, DVL2, DXO, DYNC1LI2, DYRK2, DYRK3, DYRK4, E2F6, EAPP, ECI2, EEF1A1, EEF1A2, EEF1D, EEF1G, EEF2K, EFHD2, EFS, EGR2, EHF, EHMT2, EIF4A2, EIF4A3, EIF4E, EIF4EBP1, ELF1, ELF2, ELF4, GET3, KLF6, LIMS1, LIN28A, LIPI, LMNA, LMO2, LNX1, LRRFIP2, LSM1, LTA4H, LTV1, LUZP4, LY6K, LY86, LY96, LYL1, LYN, LYPD6B, LZTR1, MAEL, MAFG, MAGEA10, MAGEA4, MAGEB1, MAGEB2, MAGEB3, MAGEB4, MAGEB5, MAGEB6, MAGEC1, MAGEC2, MAGEC3, MAK, MAL, MALL, MAP1S, MAP2K1, MAP2K3, MAP2K5, MAP2K6, MAP2K7, MAP3K13, MAP3K14, MAP3K2, MAP3K6, MKNK1, NELFE, PIDD1, PRKX, PSMD9, PYGO2, RAB38, RARA, RARB, RCC2, RIOK2, RIOK3, RPA2, RPL15, RPL17, RPL37A, RPL5, RPL7A, RRAGC, RRAS, RRAS2, SCFD1, SCGB1D2, SCMH1, SEMG1, SH2D1A, SH3BGRL3, SH3GL1, SMARCD1, SMARCE1, SOX10, SOX15, SPART, SPEG, SPMAP2, STAT3, STAT4, STK4, STKLD1, STMN1, TBK1, TBL1X, TERT, TEX101, TFPT, TIRAP, TLX2, TNIP1, TP53RK, TPM4, TRAF4, TSPY1, TUBB, USF1, VHL, WT1, YWHAE, ZBTB7B, ZKSCAN5, ZMYND8, ZNF276, ZNF35, ZNF398, ZSCAN21, ZSCAN9
Column: medi-97-e9713-s001.docx-1-Supplementary_Table_2_List_of_Protein_Markers_pg_1_of_5_27
Caption: Supplemental Digital Content

Genes (196): ABCF3, ABT1, AKAP3, ALX1, AMD1, AMOTL2, AMT, ANKRD13A, ANKRD45, ATF5, BANK1, BASP1, BATF, BCKDK, BCL10, CA1, CA4, CA9, CAB39L, CBLL2, CCNA2, CCND2, CCNH, CCNI, CCR5, CDK20, CKB, CKM, CKMT2, CKS1B, COPB2, CTBP2, CTCFL, CTNNA2, CTNNB1, CXXC1, CYCS, CYLD, DMRTB1, DMRTC2, DNAJA1, DNAJA2, ECI2, ELF5, ELK1, ELK3, ELL3, ELMOD1, ELMOD3, ELOVL4, ENO1, ENO2, EPAS1, EPCAM, EPHA10, EPHA2, EPHB4, EPS15, ERBB2, ERCC2, ERCC3, ERCC5, ERG, ESR2, ESRRG, ETNK2, ETS2, ETV4, ETV6, ETV7, EWSR1, EXOSC10, EXOSC4, EXOSC8, EXT1, EXT2, EZH2, EZR, FADD, FAF1, FAIM, FAM133A, KLF6, LAMTOR3, MAP3K7, MAP4, MAP4K3, MAP4K5, MAPK1, MAPK10, MAPK11, MAPK12, MAPK13, MAPK14, MAPK3, MAPK6, MAPK7, MAPK9, MAPKAPK3, MAPKAPK5, MARK2, MARK3, MARK4, MAST1, MASTL, MATK, MATN3, MAX, MAZ, MCM5, MDM2, ME2, MECP2, MED16, MED17, MED21, MED22, MED24, MED30, MED4, MEF2A, MEF2C, MEIS2, MEIS3, MEOX2, METTL3, NELFE, PDPK1, PRKRA, PRKX, PSMD4, PSMD9, PYGO2, RABL6, RARA, RCAN1, RCC2, RGS5, RING1, RIOK2, RIOK3, RPL13A, RPL15, RPL17, RPL37A, RPL5, RRAGC, RRAS, SCFD1, SCGB1D2, SECISBP2, SEMG1, SH2B1, SH2D1A, SH3BGRL3, SMAD9, SMARCD1, SMARCE1, SORD, SOX10, SPDEF, SPEG, SPMAP2, STAT1, STAT3, STK38L, STK4, STKLD1, SUPT20H, TBCB, TBK1, TEK, TENT5D, TERT, TFPT, TIRAP, TLX2, TNIP1, TP53RK, TPM4, TRAF4, TSPY1, TUBB, USF1, VHL, WT1, YWHAE, ZBTB7B, ZKSCAN5, ZMYND8, ZNF276, ZNF35, ZNF398, ZSCAN18, ZSCAN21, ZSCAN9
Column: medi-97-e9713-s001.docx-1-Supplementary_Table_2_List_of_Protein_Markers_pg_1_of_5_28
Caption: Supplemental Digital Content

Genes (194): ABCF3, ABL2, AK7, ALPK1, ALX1, AMD1, AMOTL2, AMT, ANKRD13A, ATF4, ATF5, BAG4, BANK1, BASP1, BATF, BCKDK, CA1, CA4, CAB39L, CBLL2, CCNA2, CCND1, CCND2, CCNH, CCNI, CCR5, CITED1, CKB, CKM, CKMT2, CNOT9, COPB2, CT55, CTBP2, CTCFL, CTNNA2, CXXC1, CYCS, DMPK, DMRTB1, DMRTC2, DNAJA1, ECI2, ELF5, ELK1, ELK3, ELL3, ELMOD1, ELMOD3, ELOVL4, ENO1, ENO2, EPAS1, EPCAM, EPHA10, EPHA2, EPHB4, EPS15, ERBB2, ERCC2, ERCC3, ERCC5, ERG, ESR2, ESRRG, ETNK2, ETS2, ETV4, ETV6, ETV7, EWSR1, EXOSC10, EXOSC4, EXOSC8, EXT1, EXT2, EZH2, EZR, FADD, FAF1, FAIM, FAM133A, ILRUN, LAMTOR3, MAP3K7, MAP4, MAP4K3, MAP4K5, MAPK1, MAPK10, MAPK11, MAPK12, MAPK13, MAPK14, MAPK3, MAPK6, MAPK7, MAPK9, MAPKAPK3, MAPKAPK5, MARK2, MARK3, MARK4, MAST1, MASTL, MATK, MATN3, MAX, MAZ, MCM5, MDM2, ME2, MECP2, MED16, MED17, MED21, MED22, MED24, MED30, MED4, MEF2A, MEF2C, MEIS2, MEIS3, MEOX2, METTL3, MIA2, NME8, PDPK1, PRKRA, PSMD4, PYGB, PYGO2, RABL6, RAPGEF4, RARA, RCAN1, RCC2, RGS5, RING1, RIOK2, RO60, RPL13A, RPL15, RPL34, RPL37A, RPL5, RRAGC, RRAS, SCEL, SCFD1, SCGB1D2, SECISBP2, SEMG1, SH2B1, SH2D1A, SH3BGRL3, SMAD9, SMARCD1, SMARCE1, SORD, SOX10, SPDEF, SPEG, STAT1, STAT3, STK38L, STK4, STKLD1, SUPT20H, TBCB, TBK1, TEK, TENT5D, TERT, TFPT, TIRAP, TNIP1, TPM4, TTBK2, UBP1, USF1, VAX2, VHL, VRK3, WT1, XIAP, YWHAE, ZKSCAN5, ZNF35, ZNHIT3, ZSCAN18, ZSCAN21, ZSCAN9
Column: medi-97-e9713-s001.docx-1-Supplementary_Table_2_List_of_Protein_Markers_pg_1_of_5_29
Caption: Supplemental Digital Content

Genes (197): ABCF3, ABI1, ALOX15B, ALPK1, ALX1, AMD1, AMOTL2, AMT, ATF3, ATF4, ATF5, BAG3, BAG4, BANK1, BASP1, BATF, C6, CA1, CAB39L, CBLL2, CCNB1IP1, CCND1, CCND2, CCNH, CCNI, CISH, CITED1, CKB, CKM, CNOT9, CT55, CTAGE1, CTBP2, CTCFL, CXCR6, CXXC1, DMAP1, DMPK, DMRTB1, DMRTC2, ELF5, ELK1, ELK3, ELL3, ELMOD1, ELMOD3, ELOVL4, ENO1, ENO2, EPAS1, EPCAM, EPHA10, EPHA2, EPHB4, EPS15, ERBB2, ERCC2, ERCC3, ERCC5, ERG, ESR2, ESRRG, ETNK2, ETS2, ETV4, ETV6, ETV7, EWSR1, EXOSC10, EXOSC4, EXOSC8, EXT1, EXT2, EZH2, EZR, FADD, FAF1, FAIM, FAM133A, IFT54, ILRUN, LAMTOR3, MAP3K7, MAP4, MAP4K3, MAP4K5, MAPK1, MAPK10, MAPK11, MAPK12, MAPK13, MAPK14, MAPK3, MAPK6, MAPK7, MAPK9, MAPKAPK3, MAPKAPK5, MARK2, MARK3, MARK4, MAST1, MASTL, MATK, MATN3, MAX, MAZ, MCM5, MDM2, ME2, MECP2, MED16, MED17, MED21, MED22, MED24, MED30, MED4, MEF2A, MEF2C, MEIS2, MEIS3, MEOX2, METTL3, MIA2, NME8, PDPK1, PRKD3, PRKRA, PSMB9, PSMD4, PYGB, RABL6, RAPGEF4, RBPJ, RCAN1, RCC2, RGS5, RHOXF2, RING1, RIOK2, RO60, RPL11, RPL13A, RPL15, RPL34, RPL37A, RRAGC, SCEL, SCFD1, SEC14L2, SECISBP2, SEMG1, SGSM3, SH2B1, SH2D1A, SMAD5, SMAD9, SMARCD1, SOD2, SORD, SPATA25, SPDEF, SSX1, STARD7, STAT1, STK38, STK38L, STKLD1, SUPT20H, TBC1D5, TBCB, TEAD3, TEK, TENT5D, TFPT, THRB, TIRAP, TMEFF2, TNIP1, TP73, TPM4, TRAF6, TTBK2, UBP1, VAX2, VRK3, XIAP, ZFP36L1, ZKSCAN5, ZNF165, ZNF282, ZNF35, ZNF444, ZNHIT3, ZSCAN18, ZSCAN9
Column: medi-97-e9713-s001.docx-1-Supplementary_Table_2_List_of_Protein_Markers_pg_1_of_5_30
Caption: Supplemental Digital Content

Genes (200): ABCF3, AK3, ALOX15, ALOX15B, ALPK1, ALX1, AMD1, AMOTL2, ATF2, ATF3, ATF4, ATF5, BAD, BAG3, BAG4, BANK1, BASP1, C4BPA, C6, CAB39L, CBLL2, CCNB1, CCNB1IP1, CCND1, CCND2, CCNH, CIDEC, CISH, CITED1, CKB, CNOT9, CT55, CTAG2, CTAGE1, CTBP2, CXCR6, DLX4, DMAP1, DMPK, DMRTB1, ELF5, ELK1, ELK3, ELL3, ELMOD1, ELMOD3, ELOVL4, ENO1, ENO2, EPAS1, EPCAM, EPHA10, EPHA2, EPHB4, EPS15, ERBB2, ERCC2, ERCC3, ERCC5, ERG, ESR2, ESRRG, ETNK2, ETS2, ETV4, ETV6, ETV7, EWSR1, EXOSC10, EXOSC4, EXOSC8, EXT1, EXT2, EZH2, EZR, FADD, FAF1, FAIM, FAM133A, HSPD1, IFT54, ILRUN, LAMTOR3, MAP3K7, MAP4, MAP4K3, MAP4K5, MAPK1, MAPK10, MAPK11, MAPK12, MAPK13, MAPK14, MAPK3, MAPK6, MAPK7, MAPK9, MAPKAPK3, MAPKAPK5, MARK2, MARK3, MARK4, MAST1, MASTL, MATK, MATN3, MAX, MAZ, MCM5, MDM2, ME2, MECP2, MED16, MED17, MED21, MED22, MED24, MED30, MED4, MEF2A, MEF2C, MEIS2, MEIS3, MEOX2, METTL3, MIA2, NME8, PAPSS2, PDPK1, PRKD3, PSMB9, PYCR1, PYGB, RABL6, RAP1GDS1, RAPGEF4, RBM46, RBPJ, RCAN1, RHOXF2, RING1, RO60, RPL11, RPL13A, RPL32, RPL34, RPL37A, RPS7, RRAGC, SCAND1, SCEL, SCFD1, SEC14L2, SECISBP2, SEMG1, SGSM3, SH2B1, SH2D1A, SMAD5, SMAD9, SMARCD1, SOD2, SORD, SPATA25, SPDEF, SSX1, STARD7, STAT1, STK38, STK38L, STKLD1, SUPT20H, TBC1D5, TBCB, TEAD3, TEK, TENT5D, TFPT, THRB, TIRAP, TMEFF2, TNIP1, TP73, TPM4, TRAF6, TTBK2, UBP1, VAX2, VRK3, XIAP, ZBTB16, ZFP36L1, ZKSCAN5, ZNF165, ZNF282, ZNF35, ZNF444, ZNHIT3, ZSCAN18, ZSCAN9
Column: medi-97-e9713-s001.docx-1-Supplementary_Table_2_List_of_Protein_Markers_pg_1_of_5_31
Caption: Supplemental Digital Content

Genes (196): ABCF1, AK2, ALDOA, ALOX15, ALOX15B, ALPK1, ALX1, AMD1, ATF1, ATF2, ATF3, ATF4, ATF5, BACH1, BAD, BAG3, BAG4, BANK1, C4BPA, C6, CAB39L, CCNA2, CCNB1, CCNB1IP1, CCND1, CCND2, CIDEB, CIDEC, CISH, CITED1, CNOT9, CT55, CTAG1A, CTAG2, CTAGE1, CXCR6, DLX3, DLX4, DMAP1, DMPK, ELF5, ELK1, ELK3, ELL3, ELMOD1, ELMOD3, ELOVL4, ENO1, ENO2, EPAS1, EPCAM, EPHA10, EPHA2, EPHB4, EPS15, ERBB2, ERCC2, ERCC3, ERCC5, ERG, ESR2, ESRRG, ETNK2, ETS2, ETV4, ETV6, ETV7, EWSR1, EXOSC10, EXOSC4, EXOSC8, EXT1, EXT2, EZH2, EZR, FADD, FAF1, FAIM, FAM133A, GATD3, HSPD1, IFT54, ILRUN, LAMTOR3, MAP3K20, MAP3K7, MAP4, MAP4K3, MAP4K5, MAPK1, MAPK10, MAPK11, MAPK12, MAPK13, MAPK14, MAPK3, MAPK6, MAPK7, MAPK9, MAPKAPK3, MAPKAPK5, MARK2, MARK3, MARK4, MAST1, MASTL, MATK, MATN3, MAX, MAZ, MCM5, MDM2, ME2, MECP2, MED16, MED17, MED21, MED22, MED24, MED30, MED4, MEF2A, MEF2C, MEIS2, MEIS3, MEOX2, METTL3, MIA2, PAPSS2, PDPK1, PRKD2, PRKD3, PSMB8, PSMB9, PYCR1, RABL6, RAP1GDS1, RBM46, RBPJ, RCAN1, RHOT2, RHOXF2, RING1, RPL10A, RPL11, RPL13A, RPL32, RPL34, RPS7, SCAND1, SCEL, SDHC, SEC14L2, SECISBP2, SGO1, SGSM3, SH2B1, SMAD4, SMAD5, SMAD9, SOD1, SOD2, SPATA19, SPATA25, SSNA1, SSX1, STAP1, STARD7, STK33, STK38, SUPT20H, TBC1D2, TBC1D5, TEAD2, TEAD3, TENT5D, THRB, TMEFF2, TP73, TRAF6, TRIB2, TSPY3, TULP2, UBA1, USH1C, VAX2, VRK3, WWTR1, XIAP, ZBTB16, ZFP36L1, ZNF165, ZNF282, ZNF444, ZNHIT3, ZSCAN18
Column: medi-97-e9713-s001.docx-1-Supplementary_Table_2_List_of_Protein_Markers_pg_1_of_5_32
Caption: Supplemental Digital Content

Genes (196): AARS1, AK1, AKT3, ALDOA, ALOX15, ALOX15B, ALPK1, ALX1, ASPSCR1, ATF1, ATF2, ATF3, ATF4, ATF5, BACH1, BAD, BAG3, BAG4, C4BPA, C6, CCNA1, CCNA2, CCNB1, CCNB1IP1, CCND1, CFAP410, CHST4, CIDEB, CIDEC, CISH, CNOT9, CSRNP1, CTAG1A, CTAG2, CTAGE1, CXCR6, DLX1, DLX3, DLX4, DMAP1, ELF5, ELK1, ELK3, ELL3, ELMOD1, ELMOD3, ELOVL4, ENO1, ENO2, EPAS1, EPCAM, EPHA10, EPHA2, EPHB4, EPS15, ERBB2, ERCC2, ERCC3, ERCC5, ERG, ESR2, ESRRG, ETNK2, ETS2, ETV4, ETV6, ETV7, EWSR1, EXOSC10, EXOSC4, EXOSC8, EXT1, EXT2, EZH2, EZR, FADD, FAF1, FAIM, FAM133A, GATD3, HSPD1, IFT54, ILRUN, LAMTOR3, MAP3K20, MAP3K7, MAP4, MAP4K3, MAP4K5, MAPK1, MAPK10, MAPK11, MAPK12, MAPK13, MAPK14, MAPK3, MAPK6, MAPK7, MAPK9, MAPKAPK3, MAPKAPK5, MARK2, MARK3, MARK4, MAST1, MASTL, MATK, MATN3, MAX, MAZ, MCM5, MDM2, ME2, MECP2, MED16, MED17, MED21, MED22, MED24, MED30, MED4, MEF2A, MEF2C, MEIS2, MEIS3, MEOX2, METTL3, PAPSS2, PQBP1, PRKD2, PSMB8, PXN, PYCR1, RAN, RAP1GDS1, RBM46, RBPJ, RHOT2, RHOXF2, RPL10A, RPL11, RPL31, RPL32, RPL34, RPS6KL1, RPS7, SBDS, SCAND1, SCEL, SDHC, SEC14L2, SECISBP2, SGO1, SGSM3, SH2B1, SMAD4, SMAD5, SMAD9, SOD1, SOD2, SPATA19, SPATA25, SSNA1, SSX1, STAP1, STARD7, STK33, STK38, SUPT20H, TBC1D2, TBC1D5, TEAD2, TEAD3, TENT5D, TGFBR2, THRB, TKT, TMEFF2, TOLLIP, TP73, TRAF1, TRAF6, TRIB2, TSPY3, TULP2, UBA1, USH1C, WWTR1, ZBTB16, ZFP36L1, ZMAT3, ZNF165, ZNF207, ZNF282, ZNF37A, ZNF444
Column: medi-97-e9713-s001.docx-1-Supplementary_Table_2_List_of_Protein_Markers_pg_1_of_5_33
Caption: Supplemental Digital Content

Genes (196): AAK1, AIM2, AKT2, AKT3, ALDOA, ALOX15, ALOX15B, ALPK1, ARHGDIA, ASPSCR1, ATF1, ATF2, ATF3, ATF4, BACH1, BAD, BAG3, BAG4, BRSK1, C4BPA, C6, CCM2, CCNA1, CCNA2, CCNB1, CCNB1IP1, CFAP410, CHN1, CHST4, CIDEB, CIDEC, CSRNP1, CT47A1, CTAG1A, CTAG2, DKKL1, DLX1, DLX3, DLX4, FAM50B, FANCC, FANCG, FAP, FAS, FASTK, FASTKD1, FATE1, FBXO9, FEN1, FES, FGF1, FGF13, FGFR1, FGFR2, FH, FIP1L1, FKBP1B, FKBP3, FKBP5, FLCN, FLI1, FLT1, FMNL2, FMR1NB, FN3K, FOLH1, FOS, FOSL1, FOSL2, FOXA3, FOXI1, FOXN2, FOXR2, FOXS1, FRK, FSCN1, GATD3, GET3, HAGH, MAP3K20, MIF, MITF, MKNK1, MKNK2, MLANA, MLF1, MLH1, MLKL, MLLT11, MLLT3, MLLT6, MLPH, MLX, MMP11, MMP14, MMP2, MMP24, MNAT1, MNDA, MOB3A, MORC1, MPP1, MPP3, MPZL2, MRPL45, MRPL55, MRPS26, MRPS30, MRTO4, MSC, MSH2, MSLN, MSN, MTCP1, MTERF1, MTMR2, MTO1, MUSK, MUTYH, MX1, MX2, MYBL2, NAP1L3, PALS1, PAPSS2, PQBP1, PRKCZ, PRKD2, PSMB3, PSMB8, PXN, RAB38, RAN, RBPJ, RHOH, RHOT2, RHOXF2, RPL10, RPL10A, RPL11, RPL31, RPL32, RPS6KL1, RPS7, RTF2, SBDS, SCAND1, SDHB, SDHC, SEC14L2, SGK3, SGO1, SGSM3, SMAD2, SMAD4, SMAD5, SOCS6, SOD1, SPARCL1, SPATA19, SSBP4, SSNA1, STAM2, STAP1, STK26, STK32C, STK33, SYK, TARDBP, TBC1D2, TCEAL1, TDRKH, TEAD2, TGFBR2, THRB, TKT, TMEFF2, TOLLIP, TP73, TRAF1, TRAF6, TRIB2, TSPY3, TULP2, UBA1, USH1C, VEGFD, WWTR1, ZBTB16, ZFP36L1, ZMAT3, ZNF165, ZNF207, ZNF282, ZNF37A, ZNF444
Column: medi-97-e9713-s001.docx-1-Supplementary_Table_2_List_of_Protein_Markers_pg_1_of_5_34
Caption: Supplemental Digital Content

Genes (193): AIFM3, AKT1, AKT2, AKT3, ALDOA, ALOX15, ALOX15B, ARHGDIA, ASCL1, ASPSCR1, ATF1, ATF2, ATF3, AXIN1, BACH1, BAD, BAG3, BRDT, BRSK1, C4BPA, CCM2, CCNA1, CCNA2, CCNB1, CFAP410, CHIC2, CHN1, CHST4, CIDEB, CSRNP1, CT45A1, CT47A1, CTAG1A, DKK1, DKKL1, DLX1, DLX3, FAM50B, FANCC, FANCG, FAP, FAS, FASTK, FASTKD1, FATE1, FBXO9, FEN1, FES, FGF1, FGF13, FGFR1, FGFR2, FH, FIP1L1, FKBP1B, FKBP3, FKBP5, FLCN, FLI1, FLT1, FMNL2, FMR1NB, FN3K, FOLH1, FOS, FOSL1, FOSL2, FOXA3, FOXI1, FOXN2, FOXR2, FOXS1, FRK, FSCN1, GATD3, GET3, HAGH, IHO1, MAP3K20, MIF, MITF, MKNK1, MKNK2, MLANA, MLF1, MLH1, MLKL, MLLT11, MLLT3, MLLT6, MLPH, MLX, MMP11, MMP14, MMP2, MMP24, MNAT1, MNDA, MOB3A, MORC1, MPP1, MPP3, MPZL2, MRPL45, MRPL55, MRPS26, MRPS30, MRTO4, MSC, MSH2, MSLN, MSN, MTCP1, MTERF1, MTMR2, MTO1, MUSK, MUTYH, MX1, MX2, MYBL2, NAP1L3, NTPCR, PALS1, PAPSS2, PQBP1, PRKCZ, PSMB3, PXK, PXN, RAB38, RALBP1, RAN, RHOH, RHOT2, RPL10, RPL10A, RPL30, RPL31, RPL32, RPS6KB2, RPS6KL1, RPS7, RTF2, SAV1, SBDS, SCAND1, SDHB, SDHC, SEC14L2, SGK3, SGO1, SGSM3, SMAD2, SMAD4, SMAD5, SOCS6, SOD1, SPARCL1, SPATA19, SSBP4, SSNA1, STAM2, STAP1, STK26, STK32C, STK33, SYK, TARDBP, TBC1D2, TCEAL1, TDRKH, TEAD2, TGFBR2, TKT, TOLLIP, TRAF1, TSC22D4, TTK, TYMS, UCKL1, ULK2, USH1C, VDR, VEGFD, WDR45B, WWTR1, YARS1, ZBTB16, ZMAT3, ZNF207, ZNF37A, ZSCAN12
Column: medi-97-e9713-s001.docx-1-A1BG
Caption: Supplemental Digital Content

Paper: PMC5805423 (part 2 of 2)
